Paper: PMC12384262
Source: Rummagene, which extracts columns of genes from supplementary tables. Genes are given as human symbols even where the study used another organism, and not in the table's order.

Column: cancers-17-02710.nxml-Table_2-Unnamed_0
Genes (21): ASXL1, BCOR, CEBPA, DNMT3A, FLT3, IDH1, IDH2, KMT2A, KRAS, MRC1, NF1, NRAS, POLE, PTPN11, RUNX1, SRSF2, STAG2, TET2, TP53, U2AF1, WT1
